Paper: PMC3297832
Source: Rummagene, which extracts columns of genes from supplementary tables. Genes are given as human symbols even where the study used another organism, and not in the table's order.

Column: fphar-03-00035.nxml--Name
Caption: Aldo–keto reductases consist of **1**  Regulation of human aldo–keto reductaseALDR1AKR1B11DDH1DDH2HSD17B5CHDRSRD5B1
Genes (13): AKR1A1, AKR1B1, AKR1B10, AKR1C1, AKR1C2, AKR1C3, AKR1C4, AKR1D1, AKR7A2, AKR7A3, KCNAB1, KCNAB2, KCNAB3

Column: fphar-03-00035.nxml--Previous_symbols
Caption: Aldo–keto reductases consist of **1**  Regulation of human aldo–keto reductaseALDR1AKR1B11DDH1DDH2HSD17B5CHDRSRD5B1
Genes (6): AKR1B10, AKR1C1, AKR1C2, AKR1C3, AKR1C4, AKR1D1
